Paper: PMC4759104
Gene lists read by software from the paper's tables and supplementary files (Rummagene). Names were converted to human gene symbols, whatever the organism studied; row order is not kept.

Column: mp2015112a.nxml--Gene_symbol_gene_name
Genes (13): JUN, MARCKS, IL6, KLHDC3, MAOB, SLC4A4, DTNA, KIF2C, PTEN, CADM1, SAT1, MBP, SKA2
